Paper: PMC6305012
Source: Rummagene, which extracts columns of genes from supplementary tables. Genes are given as human symbols even where the study used another organism, and not in the table's order.

Column: pnas.1810598115.sd03.xlsx-Sheet1-Unnamed_2
Genes (808): A3GALT2, ABI1, ABI2, ACIN1, ACLY, ACTA1, ACTB, ACTC1, ACTG1, ACTN1, ACTN4, ADISSP, ADM, ADNP, AHCY, AHCYL1, AHNAK, AHNAK2, AHSA1, AIFM1, AKNA, ALB, ALDH16A1, ALDH1B1, ALDH2, ALDOA, ALYREF, ANK3, ANXA1, ANXA2, ANXA6, AP2A1, AP2A2, AP2B1, AP2M1, APC, APOB, APOD, ARG1, ARHGAP6, ARHGEF2, ARHGEF6, ARHGEF7, ASH2L, ATAT1, ATN1, ATP1A1, ATP2B1, ATP5F1A, ATP5F1B, ATP5F1C, ATP5PO, ATP8A2, ATXN1L, AZGP1, BAG4, BHLHE40, BICRA, BOD1L1, BRK1, BSG, BUB3, C16orf96, C17orf75, C19orf47, C19orf53, CAD, CALD1, CALR, CAMK2A, CAMK2B, CAMK2D, CAMK2G, CANX, CAP2, CAPG, CAPN7, CAPRIN1, CAPZA1, CAPZB, CASKIN2, CASP14, CAT, CAVIN1, CBLL1, CBX3, CCAR1, CCAR2, CCDC102B, CCDC51, CCDC57, CCDC9B, CCT2, CCT3, CCT4, CCT6A, CCT7, CD44, CDC37, CDH16, CDSN, CEP170, CEP170B, CFAP20, CFAP57, CFL1, CHAD, CHCHD1, CHD4, CHTF8, CHTOP, CIC, CIMIP2C, CKAP2, CKAP2L, CKAP4, CKAP5, CLTC, CNN2, CNN3, CNOT1, CNOT12, CNOT2, CNOT9, COL1A1, COL1A2, COL6A1, COL6A3, COL8A1, COLGALT1, COLGALT2, COPA, COPG1, CORO1B, CPNE3, CPSF1, CPSF2, CPSF3, CPSF4, CPSF7, CPT1A, CRMP1, CSNK1A1, CSNK1D, CSNK1E, CSNK2A1, CSNK2A3, CSRP1, CSRP2, CSTF1, CSTF2T, CSTF3, CTBP1, CTBP2, CTNNA1, CTNNB1, CTNND1, CTSB, CXXC1, CXXC4, CYFIP1, DAPK2, DAPK3, DAZAP1, DCAF13, DCAF7, DCD, DDOST, DDX1, DDX17, DDX39A, DDX39B, DDX3X, DDX5, DDX6, DERA, DHPS, DHX15, DHX9, DIDO1, DLAT, DNAJA1, DNAJC10, DNM2, DNMBP, DOCK7, DPF2, DPYS, DPYSL2, DPYSL3, DPYSL4, DPYSL5, DSC1, DSC3, DSG1, DSP, EDIL3, EEF1A1, EEF1D, EEF1G, EEF2, EFTUD2, EIF3A, EIF3B, EIF3C, EIF3CL, EIF3D, EIF3E, EIF3F, EIF3G, EIF3H, EIF3I, EIF3K, EIF3L, EIF3M, EIF4A1, EIF4A2, EIF4A3, EIF4B, EIF4E, EIF4ENIF1, EIF4G1, EIF4G2, EIF4G3, ELAVL1, EMD, EMSY, ENO1, EP400, EPB41L2, ERAL1, ERC1, ERP44, ESPL1, EWSR1, EXOC1, FABP5, FAF2, FAM120A, FAM91A1, FARSA, FASN, FAU, FBL, FBLN1, FBRS, FBXW8, FHDC1, FIP1L1, FLG2, FLII, FLNA, FLNB, FLNC, FOXK1, FOXRED2, FUBP3, FUS, FXR1, G3BP1, G3BP2, G6PD, GALNT15, GAPDH, GAPVD1, GAS2L1, GATAD2A, GATAD2B, GFAP, GFOD2, GIT1, GIT2, GNA12, GNA13, GNAI2, GNB1, GNB2, GNB3, GNB4, GNG7, GOLGA2, GPRC5A, GRB2, GSAP, GSDMA, GTSE1, H1-2, H1-4, H1-5, H1-6, H2AC1, H2AC11, H2AC12, H2AC13, H2AC14, H2AC15, H2AC16, H2AC17, H2AC18, H2AC19, H2AC20, H2AC21, H2AC25, H2AC4, H2AC6, H2AC7, H2AC8, H2AJ, H2AX, H2AZ1, H2AZ2, H2BC1, H2BC11, H2BC12, H2BC13, H2BC14, H2BC15, H2BC17, H2BC18, H2BC21, H2BC3, H2BC5, H2BC9, H4C1, H4C11, H4C12, H4C13, H4C14, H4C15, H4C16, H4C2, H4C3, H4C4, H4C5, H4C6, H4C8, H4C9, HCFC1, HDAC1, HDAC2, HDLBP, HECTD1, HLA-A, HLA-B, HNRNPA0, HNRNPA1, HNRNPA2B1, HNRNPA3, HNRNPAB, HNRNPC, HNRNPF, HNRNPH1, HNRNPH2, HNRNPK, HNRNPL, HNRNPM, HNRNPU, HOMER1, HRNR, HSP90AA1, HSP90AB1, HSP90B1, HSPA1A, HSPA1B, HSPA1L, HSPA6, HSPA8, HSPA9, HSPB1, HSPD1, HSPH1, HUWE1, IGF2BP2, IGSF9B, ILF2, IMPDH2, IQGAP1, IQGAP2, ISOC2, ITGA3, JUP, KANK1, KANK2, KARS1, KCTD3, KHDRBS1, KIF13B, KIF1C, KIF2A, KIF2C, KIF5B, KIFC1, KPLCE, KPNA2, KPNA3, KPNB1, KRT1, KRT10, KRT13, KRT14, KRT15, KRT16, KRT17, KRT18, KRT2, KRT222, KRT27, KRT3, KRT37, KRT38, KRT4, KRT5, KRT6A, KRT6B, KRT6C, KRT7, KRT72, KRT74, KRT75, KRT76, KRT77, KRT78, KRT79, KRT8, KRT80, KRT9, LDHA, LMNA, LMNB2, LOC102724334, LRCH3, LRIF1, LRP6, LRRC14, LRRC59, LTBP1, LTBP2, LUZP1, LZTS3, MACF1, MAP1B, MAP2, MAP4, MAP7D1, MAPK3, MARK2, MATR3, MDH1, MORC3, MRPL14, MRPL16, MRPL22, MSN, MTCL1, MTCL2, MTDH, MXRA5, MYH14, MYH9, MYL6, MYL9, MYO1C, MYOF, NAT10, NAV1, NCKAP1, NCOR1, NDE1, NFRKB, NHS, NHSL1, NHSL2, NHSL3, NONO, NPM1, NPM3, NUDC, NUMA1, NUP153, NUSAP1, OGT, OSBPL5, P4HA1, P4HA2, P4HB, PABPC1, PABPC4, PABPC4L, PABPN1, PAFAH1B1, PAICS, PAK1, PAK2, PAK3, PCBP1, PCBP2, PCDHGC4, PCMT1, PDE6C, PDHA1, PDHB, PDIA3, PDIA4, PDIA6, PDLIM1, PDLIM4, PDLIM7, PFKL, PFKP, PGAM1, PGAM2, PGAM5, PGK1, PHB1, PHB2, PHGDH, PHLDB1, PHLDB2, PKD2, PKM, PKMYT1, PKP1, PKP4, PLEC, PLEKHA5, PLOD1, PLOD2, PLOD3, PLPBP, POLDIP3, POLR2A, POM121, POM121C, POTEE, PPFIA3, PPFIBP1, PPIB, PPP1CA, PPP1CB, PPP1CC, PPP1R10, PPP1R12A, PPP1R13L, PPP1R18, PPP2CA, PPP2CB, PPP2R1A, PPP2R5E, PQBP1, PRDX1, PRDX2, PRDX3, PRDX4, PRKDC, PRMT5, PRPF31, PRPF6, PRPF8, PRRC2A, PRRC2B, PRRC2C, PRSS1, PSMA1, PSMC2, PSMD2, PSRC1, PTBP1, PTPN23, PUF60, RAB34, RACK1, RALGAPA1, RALGAPB, RAN, RAPH1, RAVER1, RB1, RBBP5, RBBP7, RBIS, RBM14, RBM27, RBM33, RBM42, RBMX, RC3H2, RFC3, RING1, RIOX1, RMP64, RNF111, RNF168, RNF2, RNF40, RNH1, RPL12, RPL13, RPL17, RPL17-C18orf32, RPL19, RPL23, RPL23A, RPL24, RPL26, RPL26L1, RPL31, RPL37A, RPL38, RPL39, RPL4, RPL9, RPLP0, RPN1, RPS10, RPS11, RPS13, RPS14, RPS15, RPS16, RPS17, RPS18, RPS19, RPS2, RPS20, RPS23, RPS24, RPS25, RPS26, RPS27A, RPS28, RPS29, RPS3, RPS3A, RPS4X, RPS5, RPS7, RPSA, RSPO4, RTCB, RTRAF, RUVBL1, RUVBL2, S100A6, SAMD1, SAXO1, SEC16A, SEC23A, SEC23B, SEC31B, SENP6, SEPTIN7, SEPTIN9, SERBP1, SERPINH1, SETD1A, SF3A1, SF3B2, SF3B3, SF3B4, SFN, SFPQ, SH3BP2, SHKBP1, SHOC2, SLAIN2, SLC15A1, SLC16A3, SLC25A11, SLC25A14, SLC25A3, SLC25A5, SLC35D4, SLTM, SLX9, SMAD3, SMARCA4, SMARCC1, SMARCC2, SMARCE1, SMC1A, SMN1, SMN2, SND1, SNRNP200, SNRPA, SNRPD3, SNW1, SNX18, SNX27, SNX8, SORL1, SOS2, SP2, SPARC, SPATA31F1, SPECC1, SPTBN1, SPTBN4, SPTY2D1, SQOR, SQSTM1, SRRM2, SRSF1, SRSF10, SRSF7, SRSF9, ST13, STARD9, STAT2, STIP1, SYDE1, SYNM, SYNPO, SYNPO2, TAB3, TADA2B, TAF15, TAGLN2, TANC2, TAP1, TARDBP, TBC1D9, TBL1XR1, TCEANC, TFRC, TGM2, THRAP3, TIPARP, TKT, TLE3, TLL2, TLN1, TMOD3, TMTC1, TNS3, TPI1, TPM4, TPTEP2-CSNK1E, TPX2, TRAP1, TRIM28, TRIOBP, TRIP6, TSG101, TSLIG3A, TUBA1A, TUBA1B, TUBA1C, TUBB, TUBB2A, TUBB2B, TUBB3, TUBB4A, TUBB4B, TUBB6, TUFM, TXN, TXNDC5, TYK2, U2SURP, UBA1, UBA52, UBB, UBC, UNC5B, UPF1, UQCRC2, USP9X, UTS2, VCP, VDAC1, VDAC3, VIM, VIRMA, VTA1, VWDE, WASF1, WASF2, WBP11, WDR11, WDR33, WDR5, WDR62, WDR82, WRNIP1, WTAP, XPNPEP3, XRN2, YBX1, YWHAB, YWHAE, YWHAG, YWHAH, YWHAQ, YWHAZ, ZBBX, ZBED11, ZC2HC1A, ZC3HAV1, ZDHHC8, ZFYVE16, ZHX3, ZNF181, ZNF318, ZNF503, ZNF610, ZNF618, ZYX
